Paper: PMC11903196
Source: Rummagene, which extracts columns of genes from supplementary tables. Genes are given as human symbols even where the study used another organism, and not in the table's order.

Column: JCMM-29-e70460-s001.docx-1-ABCF1
Genes (49): CCR2, BLM, BRCA2, CCR4, AKT1, CD40LG, CD209, CCL4, ATM, CD274, CD27, CD14, ADM, CCL5, ANGPT2, CD2, CD28, CCL22, CD247, CD244, CCR5, CCL18, BRIP1, CD3E, CD1C, CCL21, BLK, BIRC5, CCL20, BRCA1, CCL13, CD40, ARG1, CCL7, CD19, CD4, BTLA, CD276, CCND1, CD163, CCL2, BCL2, C1QB, C1QA, ADORA2A, CD38, AXL, CD3G, CD3D

Column: JCMM-29-e70460-s001.docx-1-CD44
Genes (49): CD6, CD79A, CTSW, CD8A, CX3CL1, CEACAM3, FCAR, CX3CR1, CSF1R, CXCL1, CXCR2, CD8B, CD70, EIF2AK2, CD68, CXCL8, FAS, EOMES, CD84, CXCL11, CXCR3, CDKN2A, CXCL9, CTSS, CXCL10, CTAG1B, CD80, CXCL12, EGFR, CD69, CXCR6, CSF2RB, CXCL13, FASLG, CXCR4, CTLA4, CXCL5, CD86, CD79B, CD74, CYBB, CSF3R, CD47, CMKLR1, CSF2, DLL4, CD48, CPA3, ENTPD1

Column: JCMM-29-e70460-s001.docx-1-FCGR1A
Genes (49): GNLY, GUSB, ICOS, IFIT1, FUT4, IL10RA, HLA-DOB, GZMK, IL18, IDO1, G6PD, FCGR2B, GZMB, IFITM2, ICAM1, IL2, IFI6, IFIT3, HIF1A, ICOSLG, HLA-DQA2, IFIH1, FOXP3, HSD11B1, IL17A, IFNG, HLA-DRA, HERC6, HLA-DPA1, IL15, FCRL2, GZMA, IFI35, HLA-DMB, IFIT2, IFITM1, IL10, FGF13, HDC, IL12RB2, IFI27, GZMH, IL1B, HAVCR2, FPR1, HLA-DMA, IL1A, HLA-DOA, GBP1

Column: JCMM-29-e70460-s001.docx-1-IL21R
Genes (49): LAG3, MS4A1, MELK, MS4A2, MLANA, KIR3DL2, MKI67, ITGAM, IL2RB, MMP9, KLRD1, MAGEA1, IRF4, MSH6, KIR2DL3, MYC, ITGA1, MX1, IRF1, IRF9, KIR3DL1, ITGAX, LY9, MAGEA12, LCK, MS4A4A, ITGAE, ITGB2, LYZ, MSH2, LILRB2, NECTIN2, IL6, IL7R, NCAM1, IL2RG, NCR1, IL2RA, ITGAL, MLH1, MAGEA4, ISG15, MTOR, MRC1, MAGEC2, NBN, KLRK1, IL4, KLRB1

Column: JCMM-29-e70460-s001.docx-1-NFKBIA
Genes (49): NT5E, STAT4, PECAM1, NKG7, PDCD1, RAD51, SIGLEC5, PSMB9, OAS1, STAT3, RORC, OAS3, POLR2A, TGFB1, S100A12, TAP1, PTPRC, PDGFB, TBP, PTEN, PIK3CD, SPIB, TBX21, PSMB10, S100A8, SLAMF7, SH2D1A, PVR, NOS2, TFRC, TDO2, PNOC, PTPN11, PDGFA, STAT1, S100A9, PIK3CA, PTGS2, PDCD1LG2, PTGER4, RUNX3, PMS2, TCL1A, SDHA, SELL, PRF1, OAS2, RB1, SNAI1

Column: JCMM-29-e70460-s001.docx-1-TIE1
Genes (38): TNFRSF4, TLR3, ZAP70, TNFRSF17, TRAT1, TNFSF18, TNFSF4, ZEB1, HLA-DQA1, GZMM, TLR9, TWIST1, TNFRSF14, TNFRSF1A, PRR5, VTCN1, TNFRSF1B, TNFSF13B, TLR8, HLA-E, VEGFA, HLA-DRB1, FCGR3B, TNFRSF18, TBC1D10B, TNF, OAZ1, TIGIT, TNFSF10, PF4, VCAM1, STK11IP, UBB, TLR7, CXCL2, TNFSF9, TPSAB1, TNFRSF9
